Paper: PMC8547487
Source: Rummagene, which extracts columns of genes from supplementary tables. Genes are given as human symbols even where the study used another organism, and not in the table's order.

Column: main.nxml--District
Caption: out of the 159 remote SHCs that remained after phase 2. Fig. 2 and **Table 5**  District wise results of steps 1, 2, and 3D1D2D3D4D5D6D7D8Total
Genes (5): ACKR2 DIO2 DIO3 MAB21L3 UBA7
